Paper: PMC6888893 (part 2 of 3)
Gene lists read by software from the paper's tables and supplementary files (Rummagene). Names were converted to human gene symbols, whatever the organism studied; row order is not kept.

Column: 41422_2019_228_MOESM11_ESM.xlsx-surface_data-CD
Caption: Surface markers and TF lists (Supplementary information, Table **S6**)  Supplementary Table S6
Genes (196): ABCB1, ACE, ADAM10, ADAM8, ADGRE2, ALCAM, ANPEP, ATP1B3, BCAM, BSG, BST1, BST2, BTLA, CCR4, CCR7, CD101, CD109, CD14, CD151, CD160, CD163, CD164, CD180, CD19, CD2, CD200, CD22, CD226, CD244, CD27, CD274, CD276, CD28, CD302, CD33, CD34, CD36, CD37, CD38, CD4, CD40, CD40LG, CD44, CD46, CD47, CD48, CD5, CD53, CD55, CD58, CD59, CD6, CD63, CD68, CD69, CD7, CD70, CD72, CD74, CD80, CD82, CD83, CD84, CD86, CD96, CDCP1, CDH1, CDH2, CDH5, CEACAM6, CEACAM8, CR1, CR2, CSF2RA, CSF2RB, CXCR1, CXCR3, CXCR5, DPP4, ENPEP, ENPP3, ENTPD1, ERBB2, F11R, F3, FAS, FCAR, FCER2, FCGR1A, FCGR3B, FCRL5, FGFR1, FGFR2, FGFR3, FGFR4, FLT3, FZD4, GGT1, GP5, ICAM1, ICAM2, ICAM3, ICOSLG, IFNGR1, IGF1R, IGF2R, IGSF8, IL17RA, IL18R1, IL1R2, IL2RB, IL2RG, IL3RA, IL4R, IL5RA, IL6ST, IL7R, INSR, ITGA1, ITGA2B, ITGA5, ITGA6, ITGAE, ITGAV, ITGB1, ITGB2, ITGB3, ITGB4, JAG1, JAM2, KIT, KLRB1, L1CAM, LAIR1, LAMP1, LAMP2, LAMP3, LEPR, LIFR, LRP1, LY9, MCAM, MELTF, MME, MRC1, MRC2, MSR1, MST1R, NCAM1, NCR3, NECTIN1, NECTIN2, NECTIN3, NRP1, NT5E, PDCD1, PDCD1LG2, PECAM1, PLAUR, PLXNC1, PRNP, PROM1, PTGDR2, PTGFRN, PTPRC, PTPRJ, PVR, SELL, SELP, SELPLG, SEMA4D, SEMA7A, SIGLEC1, SIGLEC5, SIGLEC6, SIGLEC7, SIRPB1, SIRPG, SLAMF1, SLAMF7, SLC44A1, TFRC, THBD, THY1, TLR1, TLR2, TLR3, TLR4, TLR9, TNFRSF11A, TNFRSF13B, TNFRSF17, TNFRSF1A, TNFRSF8, TNFRSF9, VCAM1

Column: 41422_2019_228_MOESM9_ESM.xlsx-DEGs_of_clusters_in_CS13_DA_10X-Unnamed_6
Caption: among the top of DEGs expressed in early HEC (Fig. 4d; Supplementary information, Table **S4**)  Supplementary Table S4
Genes (697): A2M, ABRACL, ACP5, ACTC1, ADAM15, ADD3, ADGRG6, ADGRL4, ADM, ADRA2A, AFP, AHNAK, AIF1, AIF1L, AK4, AKAP12, AKAP7, AKR1D1, ALDH2, AMBP, ANGPTL4, ANXA1, ANXA2, ANXA3, ANXA5, AP2S1, APLNR, APLP2, APOA1, APOA2, APOC1, APOE, APP, AQP1, AQP3, ARGLU1, ARHGAP29, ARHGDIB, ARL4C, ARL4D, ARPC1B, ARSI, ARSL, ATP1B1, ATP2B1, ATP5IF1, B2M, B3GNT2, B4GALT1, BAALC, BAMBI, BASP1, BCAM, BCAT1, BEX5, BGN, BHLHE40, BMP4, BMP7, BST2, BTG1, BTG2, C12orf75, C1QBP, CADM1, CALCRL, CALM1, CALR, CANX, CAV1, CAVIN1, CAVIN2, CAVIN3, CCBE1, CCDC85B, CCN1, CCN2, CCN4, CCNB1IP1, CCND1, CD109, CD151, CD200, CD24, CD34, CD40, CD47, CD52, CD59, CD9, CD93, CD99, CDH1, CDH2, CDH5, CDH6, CDKN1C, CDX2, CEBPB, CELF2, CENPV, CFH, CFP, CGNL1, CHST2, CHST9, CIRBP, CITED2, CKB, CLDN3, CLDN4, CLDN5, CLDN6, CLDN7, CLEC14A, CLEC18A, CLEC18C, CLEC3B, CLIC1, CLIC5, CLTA, CLU, CMTM3, CMTM8, CNTFR, CNTN4, COL13A1, COL18A1, COL1A1, COL1A2, COL2A1, COL3A1, COL5A1, COL5A2, COL6A1, COL6A2, COL6A3, COLEC12, CORO1A, COTL1, COX14, CPE, CPM, CPXM1, CPZ, CRABP2, CRB2, CREB3L1, CRIP1, CRIP2, CRYGN, CSRP2, CST3, CTHRC1, CTNNAL1, CTSC, CTSH, CXADR, CXCL12, CXCL2, CXCR4, CXXC5, CYB5A, CYP26B1, CYP4X1, DAB2, DACH1, DCDC2, DCN, DDIT4, DDR1, DEGS1, DEPP1, DLC1, DLK1, DLL4, DNPH1, DSC2, DSG2, DSP, DST, DUSP1, DYSF, ECSCR, EDN1, EDN3, EDNRB, EEF1B2, EFNA1, EFNB1, EFNB2, EGFL7, EGR1, EIF3M, EIF4EBP1, ELK3, EMCN, EMID1, EMP1, EMP3, EMX2, ENG, ENO1, ENTPD1, EPAS1, EPB41L5, EPCAM, EPHB4, ERRFI1, ESAM, ETS1, ETS2, EZR, F10, F2, F2R, FAM107B, FAM114A1, FAM162B, FAM3B, FAM43A, FBLN1, FBLN5, FBXO21, FCER1G, FCGRT, FGB, FGG, FHL1, FIBIN, FKBP1A, FLRT2, FLRT3, FLT1, FLT4, FN1, FOS, FOXA1, FOXA2, FOXA3, FOXC1, FOXF1, FREM2, FRZB, FSCN1, FTL, FXYD5, FXYD6, FZD5, GABARAPL1, GADD45A, GADD45G, GAS1, GAS6, GATA6, GCSH, GIMAP4, GJA4, GJA5, GLUL, GMDS, GMFG, GNAS, GNG11, GPC3, GPC6, GPR160, GPR20, GPRC5C, GSTA1, GSTA2, GSTM3, GUCY1B1, GYPC, H2AJ, HAND1, HAPLN1, HAPLN3, HCFC1R1, HDHD3, HES1, HES4, HEY1, HEY2, HHEX, HLA-DPB1, HLA-E, HLX, HMGA2, HMGCS2, HOXC6, HOXC8, HPGD, HPN, HS3ST3B1, HSP90B1, HSPA2, HSPB1, HSPG2, HYAL2, ICAM1, ICAM2, ID2, ID3, ID4, IER2, IER3IP1, IFI16, IFI6, IFITM1, IFITM3, IGDCC3, IGFBP2, IGFBP3, IGFBP4, IGFBP5, IGFBP6, IHH, IL11RA, IL32, IL33, INPP1, IRF2BP2, ISG15, ISLR, ISYNA1, ITGA5, ITGB1, ITIH5, ITM2A, ITM2B, ITM2C, JAG1, JAM3, JUN, JUNB, KANK1, KANK3, KCNK17, KDR, KIRREL2, KLF5, KLF6, KLK6, KRT18, KRT19, KRT8, KYNU, LAPTM5, LBH, LDB2, LGALS1, LGALS2, LGALS3, LHX1, LIFR, LIMCH1, LIMD2, LMCD1, LPAR6, LRAT, LRBA, LST1, LTA4H, LTBP4, LUM, LXN, LY6E, LY6H, LYL1, LYPD1, LYPD2, LYZ, MAB21L2, MADCAM1, MAF, MAFB, MAGED1, MAP1B, MARCKS, MCL1, MECOM, MEF2C, MEST, MFAP2, MFAP4, MFGE8, MGST2, MLLT3, MMP28, MMRN1, MMRN2, MOXD1, MPC2, MRC1, MRC2, MRPS6, MSN, MT1X, MTTP, MTUS1, MXRA8, MYCT1, MYDGF, MYL12A, MYL12B, MYL4, MYL6, MYL9, MYRF, NBPF10, NCOA7, NDFIP1, NDRG1, NEFM, NES, NHERF1, NHERF2, NID2, NIPSNAP1, NME4, NNAT, NOSTRIN, NOTCH2, NPC2, NPDC1, NPHS1, NPHS2, NPR3, NPY, NR2F1, NR2F2, NR4A1, NREP, NRP1, NRP2, NSG1, NT5E, NTRK2, OCIAD2, OCLN, ODC1, OLFM3, OLFML3, ONECUT2, ORC4, OSR2, P4HA1, PALMD, PAMR1, PAX8, PBX1, PCBD1, PCOLCE, PDE4B, PDE6B, PDGFRB, PDIA3, PDLIM1, PDLIM2, PDLIM5, PDPN, PEA15, PECAM1, PEG10, PEG3, PERP, PFKP, PHGDH, PHLDA1, PIM3, PITX2, PKP2, PLAAT3, PLAC1, PLAT, PLEK, PLK2, PLOD2, PLTP, PLVAP, PLXNA2, PLXND1, PMP22, PODXL, POSTN, PPA1, PPIC, PPM1F, PPP1R16A, PPP1R18, PRCP, PRDX6, PROCR, PRSS23, PRSS35, PRSS8, PRXL2A, PTN, PTPRO, PYCARD, QPRT, QSOX1, RAB25, RAB3B, RALA, RALB, RAMP1, RAMP2, RASGRP3, RBP4, RCN2, RDX, REC8, RELN, REXO2, RFX6, RGS10, RGS16, RGS2, RGS3, RHEB, RHOB, RHOBTB3, RHOC, RNASE1, RND1, RPL12, RPL22L1, RPL29, RPL32, RPS18, RPS2, RRBP1, RSRP1, S100A10, S100A16, S100A4, S100A6, SAT1, SCARB2, SCARF1, SDC2, SDC4, SELENOP, SEMA3A, SEMA3B, SERF2, SERINC5, SERPINA1, SERPINB6, SERPINB9, SERPINF1, SERPINH1, SFRP1, SFRP2, SFXN2, SGK1, SH3GL1, SHC1, SHE, SHISA2, SHISA3, SLC16A1, SLC16A3, SLC25A5, SLC27A3, SLC2A1, SLC2A3, SLC37A4, SLC39A6, SLC44A3, SLC5A12, SLIT2, SMAD6, SMAGP, SMCO4, SMOC2, SNAI1, SNAI2, SND1, SNX3, SOCS3, SORL1, SOST, SOX11, SOX17, SOX4, SOX7, SPARC, SPART, SPI1, SPIN4, SPINK1, SPINK2, SPINT1, SPINT2, SPON2, SPTBN1, SQOR, SRGN, SST, STAB2, STING1, STOM, STON2, SULF1, SYNPO, SYPL1, SYT10, TACC1, TAGLN, TAGLN2, TCF21, TCF4, TCIM, TCN2, TEK, TESC, TF, TFF3, TFPI, TFPI2, TGFB1, TGFBI, TGM2, THBD, THSD1, THY1, TIE1, TIMP1, TIMP3, TINAGL1, TKT, TLN2, TLNRD1, TM4SF1, TM4SF18, TM4SF4, TM7SF2, TMCC3, TMEM100, TMEM123, TMEM141, TMEM178A, TMEM266, TMEM88, TMEM98, TMSB10, TMSB15A, TMSB4X, TNFAIP8, TNFRSF1A, TNNI1, TNNT2, TPM1, TPM2, TPM3, TPPP3, TSC22D3, TSHZ2, TSPAN13, TSPAN2, TSPAN3, TSPAN5, TSPAN6, TSPAN7, TSPO, TSTD1, TTR, TUBB2B, TUBB3, TWIST2, TYROBP, UBC, UNC5B, UTRN, VAMP5, VAMP8, VASN, VAT1, VCAN, VEGFA, VTN, VWF, WASF2, WFDC2, WFIKKN1, WT1, WWTR1, XBP1, YWHAH, ZEB1, ZFHX4, ZFP36, ZFP36L1, ZFP36L2

Column: 41422_2019_228_MOESM9_ESM.xlsx-DEGs_of_subclusters_AEC_HEC_HC-gene
Caption: among the top of DEGs expressed in early HEC (Fig. 4d; Supplementary information, Table **S4**)  Supplementary Table S4
Genes (230): ADGRF5, ADGRG6, ADGRL4, AIF1, ANP32B, ANXA1, ANXA2, APEX1, APP, ARGLU1, ARHGAP29, ARHGDIB, ARMCX2, ARMCX3, ARRB2, ARRDC3, ATP5MC3, BCAT1, BGN, BIRC5, BST2, BTG1, C1QBP, CALCRL, CALD1, CALM1, CALR, CAVIN1, CCN1, CCN2, CCNB1IP1, CCNY, CCT4, CD34, CD44, CD52, CD53, CD93, CD99, CDC20, CDH5, CLEC14A, CLEC3B, CNN3, COL11A1, COL4A1, COL4A2, COL6A2, CORO1A, COTL1, CRIP2, CTNNAL1, CTTN, CXCR4, CYP26B1, CYTL1, DAB2, DDX5, DEPP1, DLC1, DLL4, DUSP1, ECSCR, EDN1, EFNA1, EFNB2, EIF3E, EIF3L, ELK3, EMCN, EMP1, ENG, ENTPD1, EPAS1, ESAM, EXOSC3, F2R, FBN2, FCER1G, FCGRT, FDX1, FERMT3, FILIP1, FLT1, FN1, FOS, FSTL1, FYB1, GAPDH, GIMAP4, GJA4, GJA5, GMFG, GMNN, GNG11, GRN, HAPLN1, HAPLN3, HCST, HEY1, HEY2, HLA-E, HMGA1, HMGA2, HOPX, HSP90AA1, HSP90B1, HSPG2, HYAL2, ID1, ID2, ID3, IFITM3, IGFBP2, IGFBP4, IL33, ITGA5, ITGB1, ITM2B, JUNB, KDR, KTN1, LAMB1, LAPTM4A, LCP1, LDB2, LDHB, LIFR, LIMCH1, LRIG3, LRRC32, LSP1, LYZ, MAGED2, MARCKS, MARCKSL1, MCL1, MECOM, MMP2, MMRN2, MT1X, MYC, MYCT1, MYL12B, MZT2A, NECTIN2, NFIB, NHERF2, NKG7, NPDC1, NPM1, NRP1, NUCB1, OAZ2, PABPC1, PALMD, PAPSS1, PECAM1, PHACTR2, PHF19, PLAC8, PLEK, PLK2, PLVAP, PLXND1, PODXL, PRCP, PROCR, PRSS23, PTPRB, RAB27B, RAC2, RALB, RAMP2, RAN, RDX, RGS10, RGS3, RHOB, RNASE1, RPA3, RPL12, RPL5, RPL6, RPSA2, RRBP1, RUNX1, S100A11, S100A4, S100A9, SDCBP, SEC62, SERF2, SERPINH1, SHE, SLC2A3, SMAD6, SOST, SOX17, SOX6, SPARC, SPI1, SPINK2, SPTBN1, SRPX, SSBP2, SYNPO, TCEAL9, TCIM, TEK, TFPI, TGM2, THY1, TIE1, TM4SF1, TMCC3, TMEM100, TMEM88, TMSB10, TPI1, TPM2, TSPAN7, TYROBP, UBC, UCP2, VAMP5, VAMP8, VIM, WWTR1, YBX1

Column: 41422_2019_228_MOESM9_ESM.xlsx-DEGs_of_aEC_vEC-gene
Caption: among the top of DEGs expressed in early HEC (Fig. 4d; Supplementary information, Table **S4**)  Supplementary Table S4
Genes (643): A2M, ABCC4, ABLIM1, ABRACL, ACE, ACKR5, ACSL3, ADAM15, ADAMTSL2, ADD3, ADGRG6, ADGRL4, ADRM1, AFAP1L2, AGAP3, AGTR2, AKAP12, ALDH1A2, AMOTL1, ANKS1A, ANLN, ANP32E, ANPEP, ANXA2, ANXA3, APCDD1, APLN, APLNR, APOLD1, ARGLU1, ARHGAP10, ARHGAP28, ARHGDIB, ARHGEF15, ARHGEF3, ARRB1, ARRDC1, ASF1B, ASPM, ATAD2, ATF3, ATG4A, ATP1B3, AURKB, B2M, B3GNT2, BCAP29, BCHE, BEX1, BEX2, BEX5, BGN, BICD1, BIRC5, BMPER, BMX, BNIP3, BST2, BTG2, BZW2, C12orf57, C18orf54, C1QTNF6, C1orf21, C21orf58, CARHSP1, CARTPT, CAVIN2, CCDC34, CCNA2, CCNB1, CCNB2, CCND1, CCNE1, CD109, CD200, CD24, CD44, CD47, CD99, CDC14B, CDC20, CDC25B, CDC42EP4, CDC45, CDC6, CDCA4, CDCA8, CDK1, CDKN3, CDT1, CEMIP2, CENPE, CENPF, CENPH, CENPU, CENPW, CEP126, CETP, CFAP161, CFAP43, CFH, CGNL1, CHAF1B, CHEK1, CHST11, CHST15, CHST2, CIT, CKAP2L, CKS1B, CKS2, CLEC14A, CLEC1A, CLEC3B, CLSPN, CMTM3, COBLL1, COL13A1, COL23A1, COLGALT1, COMMD6, COTL1, CPE, CPNE5, CPQ, CRABP1, CRMP1, CROT, CSE1L, CSF3R, CSPP1, CSRNP3, CSRP2, CST3, CTHRC1, CTNNAL1, CTSL, CXCR4, CYB561, CYSTM1, CYTL1, DDX39A, DEK, DENND2B, DEPDC1, DEPP1, DEPTOR, DHFR, DIPK2B, DIXDC1, DKK1, DLGAP5, DLL4, DNAJC9, DOCK4, DOK4, DPY19L2, DPYSL2, DPYSL3, DRAM1, DRAM2, DTYMK, DUSP1, DUSP4, DUSP6, DYRK2, DYSF, E2F1, E2F7, ECM1, EFNA1, EFNA5, EFNB1, EFNB2, ELN, EMB, EMP1, ENDOD1, EPAS1, EPB41, EPB41L3, EPHA2, EPHA4, EPHB3, EPS8L1, ESCO2, ETS2, ETV4, EVL, F11R, F2R, FAM107B, FAM171A1, FANCD2, FANCI, FCGR2B, FLRT2, FMNL2, FN1, FNBP1, FNDC5, FOSB, FOXC1, FOXM1, FOXS1, FRMD3, FSCN1, FXYD6, FZD10, FZD6, GALNT18, GATA3, GATA6, GBP4, GCA, GGH, GGT5, GIMAP6, GINS3, GJA4, GJA5, GMFG, GMNN, GNG2, GNPTAB, GPR143, GPR176, GPX7, GTSE1, GUCY1A1, GYPC, H2AX, H2AZ1, H2BC21, H2BC9, HAPLN1, HAPLN3, HCFC1, HERC1, HES4, HES6, HEY1, HEY2, HIC1, HIVEP3, HJURP, HMCN2, HMGA1, HMGB1, HMGB3, HMGN2, HMGN4, HMMR, HOXB2, HOXD1, HOXD3, HPCAL1, HSD11B2, HSPA12A, ICAM1, ID2, IFITM1, IFITM3, IFNGR1, IGFBP6, IL11RA, IL16, IL17RD, IL18R1, IL1R1, IL32, IQGAP3, IRF2BP2, IRX3, ISYNA1, ITGA8, ITM2A, ITM2B, ITPR2, JPT1, JUP, KALRN, KANK3, KCNC4, KCNK17, KCNK6, KIAA1217, KIF18A, KIF18B, KIF20A, KIF20B, KIF23, KIF2C, KIF4A, KIFC3, KIT, KITLG, KLF2, KLF4, KLK6, KPNA2, LAMC3, LBH, LDHA, LEF1, LHX6, LIFR, LIG1, LMNB2, LOXL2, LRIG3, LRP11, LRP12, LRP5, LRRC36, LST1, LTA4H, LTBP4, LXN, LYPD6B, MAD2L1, MADCAM1, MAF, MAFB, MAN1A1, MAN2A1, MAP1B, MAP1S, MAPRE2, MARCKS, MBNL2, MCM10, MCM2, MCM3, MCM4, MCM7, MDC1, ME3, MECOM, MEIS1, MELK, MEOX1, MEPCE, MGST2, MKI67, MLKL, MLLT11, MLLT3, MME, MMP16, MMRN1, MPP1, MPPED2, MRC2, MRI1, MT1X, MT2A, MTUS1, MXRA5, MYB, MYBL2, MYCT1, MYLK, MYLK2, MYO1B, MYORG, NALF1, NANOS3, NAV2, NAV3, NCAPH, NCKAP5, NCOA7, NDC80, NDUFC2, NEFM, NEK2, NENF, NES, NET1, NFATC2, NFIL3, NHSL1, NID1, NKX2-3, NNAT, NOSTRIN, NPDC1, NPR1, NQO2, NR2F1, NR2F2, NR4A1, NRIP1, NRP1, NRP2, NSD2, NT5E, NUCKS1, NUDT14, NUF2, NUSAP1, OAS1, OAZ2, OCIAD2, ODC1, OLFML3, ORC6, PALD1, PALMD, PAPSS1, PBK, PCBD1, PCDH10, PCDH12, PCDH17, PCGF5, PCLAF, PCNA, PDCD4, PDE2A, PDE8B, PDIA5, PDLIM1, PDLIM2, PEA15, PEG10, PFKFB3, PHF19, PIEZO2, PIF1, PIM3, PIMREG, PITPNM2, PJA1, PLAGL1, PLCB2, PLCG2, PLD3, PLEKHA1, PLK1, PLK2, PLPP3, POLA2, PON3, PPM1F, PPT2, PRC1, PRDM16, PREX2, PRKD2, PRKG1, PROCR, PROX1, PRR11, PRRT2, PRSS23, PTPRN2, PTTG1, PUS7, PYCARD, RAD51, RALB, RANGAP1, RAPGEF4, RARG, RBP1, RBP5, RCSD1, REEP1, RESF1, RGCC, RGL1, RGL3, RGS16, RGS3, RGS5, RGS6, RHNO1, RIPOR2, RND1, RNF157, RPA3, RRM1, RRM2, RUNX1, RUNX1T1, S100A10, S100A13, S100A16, S100A3, S100A4, S100A6, S100P, S1PR3, SC5D, SEC13, SEMA3G, SEMA5B, SEMA6A, SEMA6D, SENP7, SERINC5, SERPINB6, SERPINB9, SETBP1, SFRP1, SGIP1, SGK1, SGO2, SH3GL1, SH3PXD2A, SHCBP1, SIDT1, SKA1, SKA3, SLC16A1, SLC19A3, SLC1A3, SLC29A1, SLC2A3, SLC30A3, SLC38A1, SLC41A1, SLC45A4, SLC7A7, SLIT2, SMAD3, SMAD6, SMAD9, SMAGP, SMC2, SMC4, SNAI2, SNCG, SNN, SNTB1, SNTB2, SOBP, SORT1, SOST, SOX11, SOX17, SOX6, SPACDR, SPAG5, SPARC, SPC25, SPOCK1, SPOCK3, SPON1, SRGN, SSBP2, SSRP1, ST3GAL1, ST8SIA1, ST8SIA4, STC2, STIM2, STON2, STRN4, SULF1, SULF2, SV2C, SVIL, SYNE2, SYNGR2, SYNPO, SYT1, SYT6, SYTL2, TACR1, TAGLN2, TAX1BP1, TBX1, TCF19, TCF4, TCN2, TFF3, TFPI, TGFBI, THRB, TIMELESS, TIMP1, TIMP3, TK1, TLNRD1, TLR4, TM4SF1, TM4SF18, TMCC3, TMEM100, TMEM59, TMSB15A, TMSB4X, TNFRSF1B, TNIK, TOB1, TOP2A, TPD52L1, TPM2, TPX2, TRIB2, TRIM59, TRIP13, TRO, TROAP, TRPS1, TSC22D1, TSC22D4, TSPAN14, TSPAN7, TTK, TUBA1A, TUBA1B, TUBA1C, TUBB, TUBB3, TUBB4B, TUBB6, UBASH3B, UBE2C, UBE2T, UBTD1, UHRF1, UNC5B, USP53, UTRN, VAT1, VAV3, VPS37B, VSNL1, VWA1, WFDC2, WFS1, YWHAH, ZBTB39, ZFP36L1, ZGRF1, ZNF829, ZSCAN10, ZWINT

Column: 41422_2019_228_MOESM9_ESM.xlsx-DEGs_of_HEC_aEC_RUNX1-aEC_RUNX1__genes
Caption: among the top of DEGs expressed in early HEC (Fig. 4d; Supplementary information, Table **S4**)  Supplementary Table S4
Genes (85): ACACA, AK3, ALDH18A1, ALG3, ANGPT1, APOC1, ATIC, BID, C1orf174, C20orf96, CALHM6, CCDC174, CCNB1IP1, CD44, CDCA7L, CEBPB, CFH, CLN3, CMBL, DCBLD2, DCTN6, DCXR, DDX41, DDX50, DKK1, DNPH1, ELOVL6, ENGASE, ENOSF1, EPB41, ETHE1, FBXO17, FZD3, GIGYF1, GORASP2, HNRNPA1L2, HSPA4, IGBP1, IL33R, IQCB1, KLHL13, LDLRAD3, LSG1, LYRM4, MED16, MGA, MGST1, MRPL32, MRPS25, MRS2, MTAP, MYB, MYCN, MYSM1, NOB1, NSUN6, PCBD1, PDE8B, PIGM, PLEK, PLPBP, POLR3D, RCBTB2, RCOR2, RUNX1, SFXN4, SLC11A2, SLC12A2, SLC25A11, SLC30A3, SLC38A1, SP1, SPOCK3, STK17B, TASOR2, TEFM, TMEM43, TMX1, TOMM34, TRAPPC6A, TXNIP, USPL1, ZC3H8, ZCCHC7, ZZZ3

Column: 41422_2019_228_MOESM9_ESM.xlsx-DEGs_of_HEC_aEC_RUNX1-aEC_CXCR4__genes
Caption: among the top of DEGs expressed in early HEC (Fig. 4d; Supplementary information, Table **S4**)  Supplementary Table S4
Genes (180): A2M, ABCG1, ABHD17A, ACSS2, ADAM12, ADAMTS9, ADGRF5, ADGRL2, ADM, AHNAK, AKAP12, ARHGAP28, ARHGEF12, ARHGEF15, ARHGEF2, ARPP19, ASAP2, BTBD3, C1QTNF6, CA2, CAMSAP2, CARHSP1, CAVIN3, CBX2, CCDC186, CCDC3, CCND1, CD9, CDK16, CDK2AP2, CDK9, CEP112, CHST12, COL11A1, COL5A2, CPNE2, CRMP1, CTTN, CXCR4, CYB5A, DCHS1, DCLK2, DIPK2B, DOCK9, EHD3, EMP1, EMP2, EPN2, EXOC3L2, FILIP1, FLT4, FMNL3, FNDC3B, FOXC1, FYN, GADD45B, GAP43, GATA6, GDPD5, GJA1, GNG12, GOLPH3, GSN, HCLS1, HEG1, HOOK3, HPGD, HSPA2, HTT, ICAM1, ILK, IQGAP1, ITCH, ITGA6, ITPR3, KIF1B, KLF13, KLF4, KLF7, KLHL5, LAMA4, LBH, LOXL2, LRP10, LRP6, LRRC57, LRRC70, LRRC8C, LXN, MADCAM1, MAGI1, MAP1B, MAP2K1, MASP1, MAST4, MCM6, MEIS2, MTSS1, MYO10, NAV1, NCKAP1, NDRG1, NEDD9, NES, NEU1, NFIB, NHERF2, NID1, NID2, NOTCH4, NPR1, NPR3, NRP2, NT5E, NUBPL, PCDH12, PDE4B, PDGFB, PEA15, PGAP6, PHC2, PHLDA1, PHLDB1, PKN1, PLEKHA1, PLPP3, PODXL, PPP1R13B, PREX1, PROS1, PTP4A3, PTPRB, PTPRG, PXN, RAB11B, RAP1A, RAPGEF1, RCOR1, REEP3, RGS5, RNF122, RNF144A, RNF38, ROBO4, RRAGA, RXRA, S100A10, S1PR1, SCML1, SCRN1, SEC14L1, SEL1L3, SLC26A6, SLC44A2, SOX13, SPRED2, SPRY4, SRPX, STC1, SYNE2, TCF7L1, TCIM, TFDP1, TGFB1I1, TGFBR3, TJP2, TLE5, TM4SF18, TMC6, TRAF6, TUBB2A, TUBB2B, TUBB3, TUBB6, TYRO3, VEGFC, WDR26, XPNPEP1, XRCC4, YEATS2

Column: 41422_2019_228_MOESM9_ESM.xlsx-DEGs_of_HSPC_Lym_Mye-genes
Caption: among the top of DEGs expressed in early HEC (Fig. 4d; Supplementary information, Table **S4**)  Supplementary Table S4
Genes (261): ABCB6, ABCC4, ABCG2, ACE, ACSM3, ADAP2, AEBP1, AFF3, ALOX12, ALOX5, ALPK1, ALPK3, ANKRD33B, ANKRD44, ANTKMT, ARHGAP23, ARHGAP25, ARHGAP6, ART5, ASB9, ATP10A, AVP, BANK1, BCAS4, BCL2, BCL6B, BICD1, BIN2, BLNK, BMERB1, C1QTNF3, C1orf54, CA2, CAPG, CCDC68, CCDC80, CCR1, CD180, CD1C, CD28, CD36, CD38, CD3D, CD40, CD48, CD7, CD84, CD86, CDA, CDC42EP1, CDH5, CEP55, CFH, CKM, CMTM8, COL24A1, COL6A2, CPSF4, CREB5, CRIP2, CRPPA, CTSW, CX3CR1, CYBB, CYTH4, DAPP1, DENND6B, DHRS3, DHRS9, DIPK2B, DLC1, DLK1, DNM3, DOCK1, DOCK11, DOCK6, EBI3, ECHDC2, EFNA1, EFNB2, ELN, EPHB4, EPN2, ETS1, EVI2A, FAM184A, FERMT2, FGD2, FGD5, FGFR1, FGL2, FLT1, FLT4, FSTL1, FZD3, GAD1, GATA1, GATA3, GJA4, GNG2, GP9, GPM6B, GPR161, GPR183, GPR34, GPRC5B, GUCY1B1, HAVCR2, HBD, HBE1, HDAC9, HEMGN, HEY2, HLX, HOXA5, HPGD, HS3ST1, ICAM4, IFI35, IGFBP7, IGSF6, IL11RA, IL2RG, IL7R, IQCK, IRF5, IRF8, ITGAL, ITGB3, ITGB7, JCHAIN, KBTBD8, KCNE5, KCNQ5, KDR, KIAA0930, KIAA1671, KLHL3, KYNU, LAMB2, LAT2, LEF1, LOX, LPP, LTB, LY86, ME3, MED12L, MILR1, MLLT11, MMRN2, MPPED2, MPZL2, MR1, MT1F, MTMR12, MYH10, MYL4, MYO6, MYO7A, MYOZ3, NCF1, NCF2, NEK3, NLRP1, NNAT, NUDT14, NUDT8, NYNRIN, OSBPL11, P2RY14, P3H4, PAG1, PAWR, PDE3A, PIM1, PKIB, PLEKHG1, PLP2, PLXNB1, PPP1R14A, PRDM16, PREX2, PRKCA, PRKCQ, PRKG1, PRSS21, PRSS57, PRTG, PTGER4, PTPN14, PTPRB, PVR, RAB3B, RAI14, RALGAPA2, RAPH1, RGS1, RHEX, RHOH, RHOJ, RIPOR3, RNASE6, ROBO3, RTL6, RUNX1T1, RXFP1, S100B, S100Z, SAMHD1, SASH1, SCARB2, SCN3A, SERPINF1, SFMBT2, SLC18A2, SLC24A3, SLC27A2, SLC2A5, SLC35G2, SLC40A1, SLC66A2, SLC8B1, SMAD6, SNCG, SNX10, SOX18, SPNS3, SPOCK2, ST3GAL3, STK17A, SULT1C4, SYTL4, TAMALIN, TASL, TCEAL5, TEAD2, TEK, THBS1, THSD1, TIAM1, TLR10, TMBIM1, TMEM150A, TMEM45A, TMOD2, TNFAIP2, TNFRSF18, TNNI2, TOX, TP53I3, TRAF3IP3, TRIM23, TSPAN18, VAMP7, VASH1, WWC3, ZBTB21, ZNF423, ZSCAN18, ZSCAN26

Column: 41422_2019_228_MOESM9_ESM.xlsx-DEGs_of_HSPC1_2_3-gene
Caption: among the top of DEGs expressed in early HEC (Fig. 4d; Supplementary information, Table **S4**)  Supplementary Table S4
Genes (148): ABCB1, ABHD13, ABHD4, ABI3, ACCS, ADGRA3, AFAP1L1, ALOX5, ANXA1, ANXA2, ANXA3, APAF1, APOC1, ARAP3, ARHGAP29, ARHGAP30, ARSA, ATXN7, AUTS2, AVP, BMX, BUB1B, CAVIN3, CD84, CDC42EP1, CDKN1A, CGNL1, CLDN5, CLOCK, COG6, COG7, CROCC, CUL4B, DAPK1, DIPK2B, DKK1, DLL4, DNAJC16, DPP8, DPY19L4, DYNC2LI1, ECE1, EFNA4, EGR2, EHD1, ENTR1, EPB41L5, EVA1B, FAM168B, FAM217B, FAM229B, FBH1, FHOD1, FLT1, FN1, GALNT18, GATD1, GFI1, GFI1B, GJA4, GJA5, GNA13, H2BC14, HAPLN3, HES4, HEY1, HIF3A, HIVEP1, HNRNPU, HOXB6, IER5L, IFT81, IL33R, INPP5B, INPP5K, ITGA2B, KDM1B, KDR, KIF14, KLHL4, KLHL8, LANCL2, LPAR6, LRRIQ1, LTBP3, METTL8, MLLT11, MND1, MNS1, MSRB3, MTA3, MTUS1, MTX3, MYO1C, NLE1, OBI1, ORAI1, OXSR1, PDE8B, PGM3, PGPEP1, PHYH, PLXNB1, PPP2R5A, PRXL2B, PTAR1, PXMP4, RAMP1, RAPGEF5, RINL, RNPC3, ROBO4, SALL4, SDHAF1, SHCBP1, SLC2A6, SLFN13, SMIM29, SOX17, SOX18, SYNPO, TAMM41, TEK, TIFA, TJAP1, TJP1, TNFRSF10B, TPD52L1, TRANK1, TSPAN2, TSPYL2, TXNDC16, TYSND1, UNC5B, VAC14, VCPIP1, WASHC5, WDR35, WDR47, YAE1, ZNF141, ZNF236, ZNF429, ZNF529, ZNF608, ZNF639, ZNF667, ZRANB1

Column: 41422_2019_228_MOESM9_ESM.xlsx-DEGs_of_early_cluster-gene
Caption: among the top of DEGs expressed in early HEC (Fig. 4d; Supplementary information, Table **S4**)  Supplementary Table S4
Genes (237): ABCB10, ABHD16A, ACP5, ACVRL1, ADCYAP1, ADGRL4, AHSP, AIF1, AKAP19, ALAD, ALAS2, ALDH2, ALOX12, ANGPT1, ANK1, ANXA3, APBB1IP, APLNR, ARHGAP18, ARHGAP6, ARL4D, ARRB2, BAALC, BAG2, BCL6B, BLVRB, BMP2K, BMPER, BPGM, BTK, CAT, CCND3, CD36, CD40, CD44, CEBPB, CGNL1, CHPT1, CHSY1, CISH, CMTM5, COL18A1, COL3A1, COLEC11, COLEC12, CORO1A, COXFA4L2, CPOX, CREB5, CSF1R, CTSE, CXCR4, DCXR, DLL4, DOK4, EBF1, ECE1, EFNB2, ELF1, EMILIN1, EMP3, ENC1, ENPP1, EPB42, EPOR, ERG, ERMAP, ETS2, FAH, FAM43A, FCER1G, FECH, FERMT3, FYB1, GAD1, GATA1, GATA4, GATA5, GCA, GDPD5, GFI1B, GJA1, GJA4, GJA5, GMPR, GP1BA, GP9, GYPA, GYPB, GYPE, HAND2, HAS2, HBA1, HBA2, HBD, HBG1, HBM, HBQ1, HCST, HEMGN, HES4, HEY1, HEY2, HMBS, ICAM1, ICAM4, IGFBP6, IL40, ITGA2B, JAML, KANK3, KCNK17, KIF2A, KLF1, KLHL4, LEPR, LIFR, LRIG3, LST1, LTBP1, MAPKAPK3, MASP1, MAX, MECOM, MIMS2, MPP1, MT1E, MT1F, MT1G, MT1X, MTUS1, MYB, MYC, MYL4, MYLK, NFATC1, NFE2, NPR3, NR2F2, NRGN, NRP1, NRP2, OLFML3, P2RX1, PAPPA, PCDH7, PCGF5, PDE4B, PDLIM3, PF4, PIM1, PIM2, PIM3, PKLR, PLCD1, PLEK, PMP22, PPIF, PRKAR2B, PRSS23, PSTPIP2, PTGS1, PYCARD, QSOX1, RAB32, RAC2, RASGEF1B, RASGRP2, RBM38, REEP6, RFESD, RFLNB, RGCC, RGS10, RGS16, RGS18, RHAG, RHCE, RHD, RHOBTB3, RNASEH2B, RUNX1, SCGN, SCYL1, SEC14L1, SELENBP1, SELENOP, SERPINB1, SERPINB9, SERPINE2, SERPINF1, SGK1, SLC25A21, SLC25A37, SLC27A3, SLC29A1, SLC30A10, SLC37A1, SLC38A5, SLC39A3, SLC39A8, SLC4A1, SMAD6, SMAGP, SMIM1, SMIM24, SMTNL2, SOX17, SPATA7, SPI1, SPINT2, SPN, SRGN, STING1, STOM, STRADB, STXBP2, SUSD3, TANGO2, TAOK3, TESC, TLCD4, TM4SF18, TMEM100, TMOD1, TSPAN32, TTLL12, TUBB1, TYROBP, UBAC1, UBTD1, UCP2, UNC5B, WAS, ZBTB16, ZEB1, ZNF385A

Column: 41422_2019_228_MOESM9_ESM.xlsx-DEGs_of_early_late_HEC-gene
Caption: among the top of DEGs expressed in early HEC (Fig. 4d; Supplementary information, Table **S4**)  Supplementary Table S4
Genes (322): AAK1, ABHD16A, ABLIM1, ADCY4, ADM, AGPAT4, AGTRAP, AK4, AKAP12, ALAS1, ANXA3, ARHGAP30, ARHGAP9, ARID3A, ARRB2, ASAP1, ASCC3, ASPM, ATAD2, ATP2B1, BAG3, BCAM, BDH2, BECN1, BEX5, BIRC2, BPGM, BPHL, BRPF3, C20orf96, CASP2, CAT, CBFA2T3, CCDC117, CCNJ, CD300A, CD33, CD44, CD79B, CDC42EP1, CDCA4, CDV3, CEBPD, CFH, CHAF1A, CITED2, CLDN7, CLEC14A, CLSPN, CMTM8, COG4, CPQ, CRIP2, CRK, CRPPA, CSF1R, CTCF, CXXC5, CYSTM1, CYYR1, DCN, DDX56, DEAF1, DEPP1, DEXI, DHFR, DKK1, DNAJC21, DNAJC9, DUSP10, DUSP6, EBF1, ECI1, EFHD2, EGLN1, EIF2AK4, EIF3B, EMCN, EMILIN1, ENC1, EPAS1, ESCO1, EVA1B, FEN1, FERMT3, FGF23, FOXS1, FRAT2, GAD1, GBP4, GFI1B, GINS2, GJA4, GJA5, GLS, GOLGA6L9, GOLIM4, GORASP2, GPM6B, GPR108, GRB2, GTF3C3, GTPBP6, H2BC21, H3-3A, H4C11, HAAO, HAPLN3, HBA1, HBG1, HBG2, HDGFL2, HELLS, HEY1, HEY2, HIBADH, HILPDA, HLA-C, HNRNPA1L2, HNRNPL, HOPX, HOXA10, HS3ST3A1, HSPG2, IER3, IER5L, IL11RA, IL6ST, IRF2BP2, ISG20, ITGB2, JADE1, JAML, JUP, KAT2A, KCTD13, KEAP1, KLHL13, LCP1, LIX1L, LMO2, LONRF1, LTBP4, MAP1B, MAP2K2, MAP4K4, MAPK8, MAPKAPK2, MAPKAPK3, MATK, MCM3, ME3, MEDAG, MEIS1, METRN, MICA, MKNK2, MLF1, MMD, MMP24OS, MMP9, MT1X, MT2A, MTFP1, MTHFD1L, MTUS1, MYC, MYCBP2, MYLK, MYO1F, N4BP1, NACA2, NAT10, NETO2, NNMT, NOSTRIN, NR4A1, NR6A1, NRGN, NUDT14, NUDT22, OCIAD2, OCRL, OPA3, ORAI1, ORAI2, ORC6, P4HA1, PCED1A, PCGF2, PCLAF, PDCD7, PDE6G, PDGFRL, PDK2, PF4, PFKM, PFKP, PGRMC2, PIP4P1, PLAAT3, PLAGL1, PLAUR, PLEKHB1, POU2F2, PPP1R14B, PPP2R5A, PPT2, PRC1, PRDM16, PRIM1, PRPF18, PRPF4, PRSS23, PTGR1, PTP4A1, PTPN1, PTPN6, PTPRE, PYM1, QSER1, QTRT2, RAB3C, RABL6, RAC2, RAD51AP1, RANBP17, RAVER1, RBM38, RBM7, RBP1, REXO4, RGS10, RHOBTB1, RHOH, RLF, RMI2, RNF187, RPP25, RRM2, S100A10, S100A4, SAT2, SDE2, SERINC1, SGIP1, SH3BP1, SIGIRR, SIPA1, SKIL, SLC30A3, SLC35B3, SLC37A3, SLC43A3, SLF1, SMN1, SNRNP25, SOX17, SPATA20, SPINK2, SPMIP4, SRGN, SRSF8, STARD9, STING1, STRBP, STT3B, STXBP6, SUCLG2, SURF1, SYS1, TAF1B, TAF5, TAGLN, TAOK3, TCEAL3, TCIM, TFAP4, TGM2, THOC3, TIPE2, TLCD3A, TLNRD1, TMEM100, TMEM163, TMEM237, TMEM259, TMEM45A, TMSB15A, TOE1, TPD52L1, TRMT1, TRO, TRPT1, TSC22D3, TSPAN4, TSR3, TYMS, TYROBP, UBASH3B, UBE2M, UBE2S, UBQLN4, UCHL5, UNC5B, UQCRHL, URI1, USP1, USP34, UTP23, UXS1, VAV3, WFDC2, WNK1, YJU2B, ZBTB16, ZBTB2, ZCCHC3, ZDHHC24, ZNF423, ZNF787, ZNF827
